Paper: PMC5130017
Gene lists read by software from the paper's tables and supplementary files (Rummagene). Names were converted to human gene symbols, whatever the organism studied; row order is not kept.

Column: oncotarget-07-40418-s002.xlsx-EMT_Array-M4-MALAT1-AS1-Unnamed_1; oncotarget-07-40418-s002.xlsx-EMT_Array-M4-MALAT1-AS1-Unnamed_10
Caption: the expression of a significant number of EMT genes was affected upon MALAT1 depletion [**Supplementary Table S1**]
Genes (85): DSP TGFB3 STAT3 SOX10 CAV2 SERPINE1 ITGAV DESI1 WNT5B MST1R NOTCH1 MAP1B TGFB2 NUDT13 RAC1 TWIST1 STEAP1 DSC2 BMP1 FGFBP1 SNAI2 GNG11 MMP2 TCF4 KRT14 SNAI1 CDH2 BMP2 SMAD2 CALD1 MSN VCAN WNT11 NODAL HPRT1 KRT7 PTP4A1 PLEK2 KRT19 AKT1 ERBB3 TSPAN13 ACTB JAG1 FOXC2 TCF3 VPS13A RPLP0 GAPDH COL3A1 SPARC F11R AHNAK BMP7 COL5A2 OCLN MMP3 FZD7 TGFB1 ITGB1 ZEB1 EGFR CTNNB1 GSK3B FN1 ITGA5 TMEFF1 COL1A2 MMP9 SNAI3 IL1RN SPP1 RGS2 IGFBP4 CDH1 PTK2 ESR1 WNT5A ILK GSC TIMP1 CAMK2N1 VIM B2M ZEB2
